Paper: PMC5526984
Gene lists read by software from the paper's tables and supplementary files (Rummagene). Names were converted to human gene symbols, whatever the organism studied; row order is not kept.

Column: 41467_2017_112_MOESM2_ESM.xlsx-Emu-Chicken-Limbs_11_5_17-Unnamed_1
Caption: emu wing. RNA sequencing (RNA-seq) analysis was performed at Hamburger and Hamilton (HH) stage 20–2**1**  Supplementary Data 1
Genes (891): ABCA2 ABCA3 ABCC1 ABCC3 ABCC9 ABCF2 ABTB1 ACKR3 ACTR6 ADAM19 ADAM33 ADAMTS2 ADAMTS3 ADAMTS8 ADAMTS9 ADAMTSL3 ADCY2 ADCY9 ADD3 ADGRA2 ADGRG2 AFAP1L2 AFF2 AGPAT5 AHNAK2 AHR AHSA1 AIMP2 AKR1D1 ALDH18A1 ALDH1A3 ALDH4A1 ALDOB ALDOC ALX1 AMD1 AMOT ANO6 ANOS1 AP1S2 APCDD1 APP AQP1 ARAP3 ARB2A ARHGAP26 ARHGAP29 ARHGAP31 ARHGEF10 ARPP21 ARRDC4 ARSH ARSI ARVCF ASNS ASTN2 ATAD2B ATOSA ATP1B1 ATP5F1A ATP8A1 AVL9 B3GNT5 BAALC BACH2 BAMBI BCL11A BICD2 BMP6 BMPER BOC BOD1L1 BRIX1 BRWD3 C1QBP CA10 CA8 CA9 CAAP1 CAB39L CACNA1G CACNA1H CACNG5 CADPS2 CAMK2D CANX CAPG CAPN6 CARMIL2 CARS2 CASS4 CBFB CBLN4 CBX2 CBX8 CCDC3 CCDC80 CCDC85A CCDC92 CCND3 CCNYL1 CCT2 CCT4 CCT6A CCT8 CD2AP CD93 CDC14B CDC7 CDH1 CDH11 CDH6 CDKN1B CDR2L CELSR3 CEP170B CEP290 CGN CHCHD10 CHCHD4 CHD1L CHKA CHN1 CHP1 CHRDL1 CHRM3 CHRNA1 CHST11 CILP CLDN1 CLN6 CLSTN3 CLTA CMTM7 CMTM8 CNKSR2 CNNM1 CNOT11 COIL COL11A1 COL13A1 COL14A1 COL16A1 COL17A1 COL1A2 COL22A1 COL23A1 COL24A1 COL25A1 COL2A1 COL4A1 COL4A5 COL5A2 COL6A3 COL8A2 COL9A1 COL9A2 COTL1 COX11 COX5A COXFA4 CPAMD8 CPED1 CRACDL CROT CRTAP CRYBG3 CSPP1 CSRP1 CSRP2 CTNND2 CTSO CTTNBP2 CUBN CUL3 CYB5A CYB5B CYP1B1 CYP26B1 DAAM1 DAB1 DAB2 DACT1 DARS1 DCLK1 DCN DCTN6 DDX17 DDX18 DDX50 DENND2A DENND5B DENR DEPTOR DIAPH1 DISC1 DISP3 DLC1 DLL1 DLX3 DMXL2 DNAI3 DNAJA1 DNAJB6 DNAJC12 DNAJC18 DNM1 DNM1L DNMT3B DOCK10 DPYD DRD3 DRG2 DSCC1 DSP DTL DZANK1 E2F5 EDIL3 EDNRA EEF1AKMT1 EGFL6 EGFR EGR1 EIF1AY EIF2B2 EIF3J EIF3M EIF5A2 ELAVL4 ELK3 ELMO1 ELOVL5 ELOVL6 EMB EMILIN3 EML4 ENG ENO1 ENOX1 ENTPD5 EPB41L1 EPB41L3 EPB41L4B EPHA6 EPHB1 EPHX1 EPS8 ERCC6L2 ERG ERH ERI1 ERP29 ESRP2 ETF1 ETFA EVL EVX1 EXTL3 EYA2 EYA4 F2RL1 FABP5 FABP7 FADS1 FADS2 FAM110C FAM149A FAM20A FARSB FAT4 FBLN2 FBXL2 FBXL20 FCHSD2 FGD3 FGD5 FGF7 FGFR1 FGFR4 FKBP1B FKBP4 FKBP9 FLI1 FLRT2 FLVCR1 FNIP1 FOXRED2 FREM2 FRMD1 FRMD3 FRMD4A FRMD4B FRZB FSTL4 FZD2 FZD4 GABBR2 GAD2 GALC GALNT17 GAR1 GARNL3 GATA2 GATM GCH1 GCHFR GFM1 GGH GJA1 GLI2 GLI3 GLIPR2 GMNN GNS GOT1 GOT2 GPC1 GPC3 GPC4 GPC5 GPR27 GPR37L1 GRAMD1C GREM1 GRHL1 GRIA2 GRTP1 GTF2E2 GUCY1A1 GULP1 HACD2 HAPLN1 HAPLN3 HAT1 HDAC3 HEG1 HEMK2 HERC2 HERC3 HEY1 HIBCH HIPK2 HIVEP2 HOMER2 HOXA10 HOXA13 HOXA3 HOXB2 HOXB3 HOXB5 HOXB6 HOXD10 HOXD3 HOXD4 HOXD8 HOXD9 HPDL HPSE2 HS6ST3 HSD17B2 HSDL2 HSP90AB1 HSPA14 HSPA5 HSPA8 HSPD1 HSPE1 HSPH1 HTR7 HTRA1 ID1 IDH3A IGDCC4 IGF2BP2 IL13RA1 IL16 IL1RAPL2 IMPDH2 INPP4A INPP4B INTU IRAK2 IRX2 ISM1 ITGA6 ITGB3 ITGB5 ITIH5 ITPR2 JAM3 KALRN KANK1 KANK4 KCNA3 KCNC2 KCNC4 KCNG1 KCNG3 KCNH6 KCNJ2 KCNJ8 KCNK1 KCNK2 KCTD12 KERA KIAA0513 KIAA0825 KIF21A KIF21B KIF26B KIRREL3 KITLG KLHL29 KMT2E KPNA3 KPNB1 KRT19 KRT8 LAMA1 LAMA2 LAMA5 LBH LGR5 LHFPL6 LIFR LIX1 LMCD1 LMO1 LMO4 LMO7 LNX2 LOXL1 LPAR1 LPAR3 LPAR4 LRATD1 LRBA LRIG1 LRIG3 LRP1 LRRN1 LRRN3 LTBP1 LUC7L3 LY75 MAB21L1 MAB21L2 MADD MAGI1 MAP1B MAP2 MAP3K1 MAP3K5 MAPK11 MAPK8IP3 MARVELD2 MAST4 MBNL2 MCTS1 MDGA1 ME1 MED9 MEGF10 MEGF11 MET METRNL MFGE8 MGAT4B MGST1 MINAR2 MKX MLF1 MMP11 MMP2 MMRN1 MND1 MNX1 MORC3 MOXD1 MPC1 MPP1 MPZL3 MRPL20 MRPS15 MSX2 MT-ND6 MTHFD2 MTX2 MXD4 MXRA5 MYC MYCN MYO10 MYO18A MYO1D NAA15 NANS NBEA NBEAL1 NCBP1 NCOA3 NCOA7 NDP NDRG1 NDST2 NDST3 NDUFAF6 NEFM NET1 NEXMIF NFAT5 NFATC2 NFYB NGFR NHERF2 NHSL1 NID1 NIFK NIPA1 NKTR NKX2-5 NOC2L NOC4L NOL6 NOTUM NOXA1 NPM3 NPTX1 NR5A2 NRG2 NRG3 NRIP1 NRP1 NT5C1A NT5E NTN1 NUFIP1 NUS1 NXN ODAD2 ODF2 ODF2L OLFML2B OPRD1 OSBPL3 OSBPL5 OSMR OSR2 OTOG OTUD4 P2RY1 P4HA1 PAF1 PAM PARD3B PARP16 PCBD2 PCDH10 PCDH15 PCDH17 PCDH18 PCDHGC3 PCGF5 PCMTD2 PCNA PCSK2 PCSK5 PDCD6IP PDE3B PDE5A PDE8A PDGFRA PDLIM4 PDZRN3 PDZRN4 PELO PENK PERP PFKL PGAM1 PGK1 PGRMC1 PHACTR2 PHC1 PIEZO2 PIGA PIK3C2G PIK3CD PIP5K1B PITPNM3 PITX1 PKM PKP4 PLA2G12A PLAA PLBD2 PLCB4 PLCE1 PLD1 PLEKHB2 PLEKHF1 PLEKHH1 PLN PLOD2 PLPP4 PLXNA1 PLXNA4 PMPCA PMPCB PNISR PNO1 PODXL POSTN PPA1 PPA2 PPAT PPIC PPL PPP1R9A PPP2CA PPP2R2A PRDM6 PRICKLE2 PRIMA1 PRKCE PRODH PROM2 PROS1 PRRX1 PRSS12 PRXL2A PSAT1 PSIP1 PSMA6 PSMD11 PTCH1 PTGES2 PTGR3 PTN PTPN5 PTPRF PTPRK PTPRN2 PTPRZ1 PTTG1IP PTX3 PUM3 PXYLP1 RAB23 RAB40B RAD21 RAD23B RALGAPA2 RAN RAPGEF2 RARRES1 RASA3 RASGEF1B RASL11B RBFOX1 RBM33 RBM5 RBP5 RBPMS RCAN2 RCL1 RCSD1 RERGL RET RFC4 RFLNA RGS12 RGS3 RGS4 RGS7BP RHOU RIMKLB RIPPLY3 RNF122 RNF182 RNF19A ROBO1 ROR2 RPF1 RPIA RSL1D1 RSRC1 RTN4R RUBCNL SALL1 SALL3 SAMHD1 SATB2 SCARF2 SCMH1 SCNN1B SCUBE3 SDK1 SEMA3A SEMA4D SEMA5A SEMA5B SEMA6A SERPINF1 SESN1 SETBP1 SFPQ SFRP1 SFSWAP SGCD SH3RF1 SHANK2 SHOX SIK1 SIK2 SKIDA1 SLC12A9 SLC16A1 SLC17A6 SLC19A2 SLC24A4 SLC35B4 SLC35E2B SLC35F1 SLC40A1 SLC45A2 SLC5A11 SLC5A7 SLC68A1 SLC6A6 SLCO5A1 SLF1 SLIT2 SLITRK2 SLITRK6 SMARCB1 SMC3 SMOC1 SMU1 SNAI2 SNRPA1 SNRPD1 SNRPE SNTG1 SNU13 SORCS1 SOSTDC1 SOX5 SOX6 SPAG6 SPATA13 SPATA18 SPECC1 SPOCK1 SPP1 SPRYD7 SPSB4 SPTLC1 SQOR SRGAP1 SSB SSBP1 SSBP2 ST3GAL1 ST3GAL2 ST3GAL6 ST6GAL1 ST6GAL2 ST6GALNAC3 ST6GALNAC5 ST8SIA2 ST8SIA6 STAC STAMBPL1 STARD13 STEAP1 STK4 STMN3 STRA6 STRIP2 SUPV3L1 SVIL SYBU SYDE2 SYNPO SYTL2 TAX1BP1 TBC1D30 TBC1D32 TBX15 TBX18 TBX5 TCF15 TCF7L2 TCOF1 TCP1 TENM2 TENM4 TEX11 TEX14 TFAP2C TGFB3 TGFBI TGFBR2 THBS1 THBS4 TIMM17A TIMP3 TLE4 TMEM119 TMEM132D TMEM163 TMEM170B TMEM200B TMEM200C TMEM51 TMSB4X TNC TNFAIP8 TNFRSF19 TNRC18 TNS3 TOB1 TOM1L1 TOX TPBG TPCN1 TPH1 TPI1 TPM4 TPRG1L TRIM2 TRPC5 TSHZ1 TSHZ2 TSLIG3A TSPAN13 TSPAN7 TSPEAR TTC13 TTC21B TTC28 TTC39A TTC8 TTL TTR TUBA4A TWNK TXN UBASH3B UBE2E1 UCHL5 UNC5B UNC5D UNC79 UNG UPK3A USP10 UTP15 VDAC2 VEGFD VGLL3 VGLL4 VIM VPS26A VRK1 WDR12 WDR36 WDR4 WDR43 WIPF1 WNK2 WNK4 WNT5A WWP2 XPNPEP1 YBX3 ZDHHC8 ZDHHC9 ZFAND4 ZFHX3 ZIC3 ZMIZ1 ZMPSTE24 ZNF462 ZNF804A ZRANB1 ZRSR2 ZSWIM5 ZZEF1
